Gene lists read by software from the paper's tables and supplementary files (Rummagene). Names were converted to human gene symbols, whatever the organism studied; row order is not kept.

Genes (20): AGAP1, ALLC, ATP6V0E2, BAIAP2, BAIAP2L2, CEBPE, CMYA5, CPT1B, CYP7B1, EN2, HGFAC, HHEX, MCAT, MKLN1, NEK11, QTGAL, SCUBE1, SLC16A3, TANK, WIPF3
Column: 41380_2019_Article_605.nxml--Nearest_gene
Caption: < 0.05, number of consecutive probes ≥E2; total numbers of DMRs = 20; Table **1**  List of DMRs identified from the the hippocampus EWAS meta-analysis resultsEXOC6SLC7A8ASTE1RBMS1KLF14AATKARMC1PRR15CSNK1DRGS12METRNLCOLEC11BIKSH3BP4INSIG1

Genes (15): ARMC1, ASTE1, BIK, COLEC11, CSNK1D, EXOC6, INSIG1, KLF14, LMTK1, METRNL, PRR15, RBMS1, RGS12, SH3BP4, SLC7A8
Column: 41380_2019_Article_605.nxml--Other_gene

Genes (232): ACSL5, AFAP1L1, AGAP1, AGAP2, ANK1, ANKRD12, ANKS3, ANXA2R, AQP1, ARAP3, ARHGAP9, ARHGEF26, ARHGEF4, ATP6V0E2, BAIAP2, BAIAP2L2, BANP, BIK, C1R, CACNA1H, CAMSAP3, CAMTA1, CBFA2T3, CDYL, CEACAM16, CHAF1B, CLDN19, CLEC14A, CLPTM1L, CMYA5, CNRIP1, COG6, COL11A2, COX7A2, CPT1A, CSTPP1, CTBP1, CTBP2, DAZAP1, DCUN1D2, DENND11, DENND3, DIAPH3, DIP2C, DNASE1, DOT1L, DSC3, DYNLRB1, ECH1, EED, EFCAB14, EGLN3, EIF4E, ELF5, EMILIN1, ENGASE, ERBB3, ERI3, EVX2, EXT2, F3, FA2H, FAM135A, FAM89A, FASN, FAT1, FBLN2, FER1L6, FGFR3, FGFR4, FHIT, FJX1, FOXJ3, GABRA5, GATAD2B, GBP4, GCSAM, GFRA4, GGT6, GPRC5C, GRIN2B, HENMT1, HERC2, HIPK2, HOXD9, HSPA13, IFIT3, INHBB, INPP5A, IRAG2, IRAK1BP1, KCTD2, KCTD7, KDM4B, KDSR, KIAA1549L, KLHL30, KLHL33, LHPP, LMTK2, LRP5, MCF2L, MGAT1, MRPL48, MTIF2, MTRFR, MUC6, MX1, NAA20, NCOA6, NDFIP2, NEDD9, NIPAL1, NOL4L, NPAS3, NPR3, NQO1, NSUN4, NT5DC1, NUP205, OBSCN, OLFML3, OPALIN, OSGIN1, OTP, OTX1, P2RY2, P3H3, PALM, PANK4, PANX2, PAX3, PCSK6, PEX16, PHGDH, PHLDA3, PIN1, PLPP3, POLR3GL, POP5, PRDM16, PRDX6, PRKAR1B, PSMB8, PTP4A3, PTPRN2, PVR, PXK, PYY, RAD51, RASA3, RASAL1, RASGRP3, RGS12, RIC8A, RING1, RNF39, RNH1, RNPEPL1, RO60, ROBO1, RORA, RPS6KA2, RPTOR, RRP12, RTEL1, SATB2, SCUBE1, SDK1, SEMA3B, SH2D3C, SH3BP5L, SIL1, SLA2, SLC10A4, SLC11A2, SLC16A3, SLC32A1, SLC35F3, SLC38A10, SLC44A3, SLC5A4, SLC6A19, SLC7A11, SLC9D1, SLIT2, SMARCA4, SOAT2, SOCS2, SOX18, SOX30, SPECC1, SRC, SRGN, SS18L2, STUM, SYNPO, TBC1D16, TBCD, TBX5, TEAD1, TEX2, TMEM266, TMEM67, TNKS2, TOP1MT, TP73, TRAF3IP3, TRAPPC9, TRIM25, TRIM75, TSNARE1, UNC13A, UNC5A, UNK, UTP25, VAX1, VGLL4, WDR59, WWC2, XPNPEP3, XRCC3, ZDHHC11, ZFAND1, ZFP14, ZFR2, ZIC4, ZNF469, ZNF516, ZNF536, ZNF610, ZNF718
Column: 41380_2019_605_MOESM4_ESM.xlsx-EWAS_hippocampus-Unnamed_7
Caption: identified two CpGs associating with the volume of the hippocampus (Fig. 1a; Supplementary Table **2**)  Supplementary Table 2

Paper: PMC8550939
